Source: Rummagene, which extracts columns of genes from supplementary tables. Genes are given as human symbols even where the study used another organism, and not in the table's order.

Genes (8): PAX7 PAX3 EWSR1 STAG2 CCNB3 TP53 CIC FUS
Column: v1.xml-Table_1-Genes_Sequenced

Paper: PMC6049092
